Source: Rummagene, which extracts columns of genes from supplementary tables. Genes are given as human symbols even where the study used another organism, and not in the table's order.

Genes (19): IDH1, MUC16, U2AF1, CEBPA, NF1, DNMT3A, TTN, TP53, SF3B1, NPM1, ASXL1, SRSF2, FLT3, TET2, KRAS, NRAS, RUNX1, STAG2, IDH2
Column: 41408_2022_736_MOESM1_ESM.docx-1-Gene
Caption: aAML patient cohort enrolled in ECOG-ACRIN’s phase III clinical trial NCT00046930 [7] (Supplementary Table **1**)  Supplementary Information

Genes (43): SMC1A, CSMD2, SMC3, BCOR, CBL, ETV6, SF3B1, ZNF687, SRSF2, BRCC3, PRR14L, U2AF1, IDH1, STAG2, TET2, PDS5B, CEBPA, ASXL2, EZH2, PHF6, PRPF8, CSF3R, KRAS, FLT3, BCORL1, DNMT3A, KIT, WT1, RUNX1, ZRSR2, CREBBP, NF1, ASXL1, RAD21, TP53, GATA2, NRAS, TENM2, JAK2, ROBO2, IDH2, NPM1, OTOG
Column: 41408_2022_736_MOESM2_ESM.xlsx-Supplementary_Table_3-Supplementary_Table_3_Somatic_mutation_rates_comparison_between_study_cohort_and_validation_cohort_I
Caption: aAML patient cohort enrolled in ECOG-ACRIN’s phase III clinical trial NCT00046930 [7] (Supplementary Table **1**)  Supplementary Tables

Genes (16): RUNX1, FLT3, TP53, SRSF2, CEBPA, NRAS, NPM1, TET2, U2AF1, IDH2, KRAS, SF3B1, IDH1, ASXL1, DNMT3A, STAG2
Column: 41408_2022_736_MOESM2_ESM.xlsx-Supplementary_Table_6-Supplementary_Table_6_Co-occurrence_or_exclusivity_of_the_most_common_somatic_mutations; 41408_2022_736_MOESM2_ESM.xlsx-Supplementary_Table_7-Supplementary_Table_7_Co-occurrence_or_exclusivity_of_the_most_common_somatic_events
Caption: aAML patient cohort enrolled in ECOG-ACRIN’s phase III clinical trial NCT00046930 [7] (Supplementary Table **1**)  Supplementary Tables

Paper: PMC9508258
